Paper: PMC11801235
Source: Rummagene, which extracts columns of genes from supplementary tables. Genes are given as human symbols even where the study used another organism, and not in the table's order.

Column: NIHMS2034844-supplement-Supplement.pdf-1-Gene
Genes (15): BEST3 CTC1 DCTN3 ECE2 ERAP1 HIP1 HMGN3 ITGAX KNDC1 L1CAM MAP1A MXRA5 NYAP2 ORM2 PIWIL4

Column: NIHMS2034844-supplement-Supplement.pdf-6-Gene
Genes (23): BEST3 CTC1 DCTN3 ECE2 ERAP1 FAM47A HIP1 HMGN3 ITGAX KNDC1 L1CAM MAP1A MXRA5 NYAP2 ORM2 PIWIL4 PP2D1 PTPRZ1 RECQL5 SEPTIN10 SH3PXD2B SOCS1 ZNF518B
